Paper: PMC7347574
Gene lists read by software from the paper's tables and supplementary files (Rummagene). Names were converted to human gene symbols, whatever the organism studied; row order is not kept.

Column: 41598_2020_67827_MOESM2_ESM.xlsx-Tab_S1-Supplementary_Table_1_Percent_of_marker-positive_events_for_all_markers_and_cell_lines_included_in_high-throughput_flow_cytometric_surface_profiling
Caption: The high-throughput surface profiling and data analysis were performed essentially as described in**1**  Supplementary file2
Genes (141): VSIR, ITGA6, BST2, CD180, TNFRSF25, FLT3, IL6R, ITGA2B, FCAMR, PDCD1LG2, TFRC, KLRK1, TNFSF8, CD86, CCR5, SELL, SIGLEC1, CLEC12A, TNFRSF11A, CD200R1, SPN, TNFSF10, LY9, PROM1, BST1, CCR6, TNFRSF10B, LY86, CD69, CD207, CLEC9A, ITGB1, CD24, CD160, ITGB2, CD68, KLRD1, BTLA, ICOS, ACKR3, CD9, CCR4, CD226, SDC1, KLRG1, CD40LG, ICAM1, TNFRSF14, CD96, TNFSF11, C5AR1, FCER2, CD5, CD200, SLAMF1, ITGA5, CCR3, TIGIT, CD84, CD2, TNFRSF13B, BSG, CD44, PTPRC, TNFRSF1B, CD40, IL2RB, SLAMF6, PDCD1, DPP4, CCR7, CD38, VTCN1, HAVCR2, TNFRSF1A, KIT, PECAM1, CD14, ITGAV, PVR, TNFRSF9, MCAM, CSF1R, CD4, TNFSF4, CD47, CD34, TNFRSF8, IL7R, CMKLR1, CD6, LAG3, CD83, IL3RA, CD48, JAML, TNFRSF4, CD81, CD22, CD55, CRTAM, MRC1, CDH5, CD276, ICOSLG, NCR1, FCGR1A, VPREB1, FASLG, VCAM1, CD36, LY6D, CD28, IL2RG, MILR1, ENTPD1, CD27, KDR, CD80, CD93, CD63, CD274, IL10RA, ESAM, IL4R, NT5E, LAMP1, ITGAE, TNFRSF12A, TREML2, TNFRSF13C, FUT4, TNFRSF18, ITGB3, CD19, TLR3, CXCR3, CD70, ITGA1, CTLA4, TNFSF13
